Source: Rummagene, which extracts columns of genes from supplementary tables. Genes are given as human symbols even where the study used another organism, and not in the table's order.

Genes (21): COL1A1 SIX1 STK39 LIMCH1 IGF2BP3 TOX3 CBX7 OLR1 PDK4 MMD JCAD OCA2 FAP GPM6A SEMA6A FAM107A SLC2A1 THBD TTK GREM1 OLFML1
Column: oncotarget-07-8441.nxml--Gene_name
Caption: Statistical analysis identified 126**3**  Top 20 Significantly differentiated target Genes in lung cancerP-valueKIAA1462MMDCBX7FAPGPM6AFAM107ASEMA6ATHBDCOL1A1STK39PDK4LIMCH1OLFML1TOX3GREM1SLC2A1TTKOLR1SIX1IGF2BP3

Paper: PMC4890978
